Paper: PMC7460189
Gene lists read by software from the paper's tables and supplementary files (Rummagene). Names were converted to human gene symbols, whatever the organism studied; row order is not kept.

Column: diagnostics-10-00518.nxml--1; diagnostics-10-00518.nxml--S_1; diagnostics-10-00518.nxml--; diagnostics-10-00518.nxml--Studies
Caption: were reviewed in this research, which provide the accuracy mentioned in Table 17 and **Table 18**  Accuracy of machine learning papersS17S18S19S20S21S22S23S24S25S26S27S28S29S30S31S32Total Accuracy
Genes (14): FAU HTR1E RPS17 RPS18 RPS19 RPS20 RPS21 RPS23 RPS24 RPS25 RPS26 RPS27 RPS28 RPS29

Column: diagnostics-10-00518.nxml--SP
Caption: were reviewed in this research, which provide the accuracy mentioned in Table 17 and **Table 18**  Accuracy of machine learning papersS17S18S19S20S21S22S23S24S25S26S27S28S29S30S31S32Total Accuracy
Genes (9): SP1 SP2 SP3 SP4 SP5 SP6 SP7 SP8 SP9
